Gene lists read by software from the paper's tables and supplementary files (Rummagene). Names were converted to human gene symbols, whatever the organism studied; row order is not kept.

Genes (11): IL17RE, IL17A, IL17RD, IL17F, IL17B, IL17C, IL25, IL17RB, IL17D, IL17RC, IL17RA
Column: jat-25-1156.nxml--GENE
Caption: **Supplementary Table 1**  SNPs within 25 Kb up- and down-stream of the IL-17 genes in the discovery studyAllele A %IL17REIL17RCIL17RBIL17RDIL17BIL17AIL17FIL17DIL17EIL17CIL17RA

Paper: PMC6224208
